Paper: PMC6428197
Gene lists read by software from the paper's tables and supplementary files (Rummagene). Names were converted to human gene symbols, whatever the organism studied; row order is not kept.

Column: v1.xml-Table_1-CAR_based_on_receptor
Genes (9): CD226, BRD2, NCR3, IL13, CD27, KLRK1, FCGR3B, EGFR, IL11
